Paper: PMC4472024
Gene lists read by software from the paper's tables and supplementary files (Rummagene). Names were converted to human gene symbols, whatever the organism studied; row order is not kept.

Column: srep10964.nxml--Unnamed_0
Genes (9): PRSS3, ANG, CRYGD, IFNG, SGPL1, INS, MOG, C6orf15, PHLDA2
